Source: Rummagene, which extracts columns of genes from supplementary tables. Genes are given as human symbols even where the study used another organism, and not in the table's order.

Genes (23): ANKRD1 BAG3 CASQ2 DMD DOLK DSC2 DSG2 FHOD3 FLNC LAMA2 LAMA4 MYH6 MYPN NEBL OBSCN PKP2 PRDM16 RBM20 SCN5A SYNE1 TNNT2 TPM1 TTN
Column: 12967_2021_2832_MOESM4_ESM.xlsx-Sheet1-Unnamed_1
Caption: benign were not included in further analysis (details are provided in the Additional file **4**)  Additional file 4: Table S2. List of all detected variants of DCM related genes

Genes (9): ACTA1 CSRP3 CTF1 DSG2 LAMA2 MYH7 SOD2 SYNE1 TNNI3K
Column: 12967_2021_2832_MOESM1_ESM.docx-0-CMD1B
Caption: sequences (adjacent intronic regions essential for splicing) of DCM-related genes, a customised panel of **1**  Additional file 1: Table S1. List of DCM related genes sequenced in this study

Genes (9): ACTC1 ACTN2 ADRB1 DOLK DSC2 LAMP2 MYL2 NEXN RBM20
Column: 12967_2021_2832_MOESM1_ESM.docx-0-EYA4
Caption: sequences (adjacent intronic regions essential for splicing) of DCM-related genes, a customised panel of **1**  Additional file 1: Table S1. List of DCM related genes sequenced in this study

Genes (9): BAG3 CRYAB EMD JUP LDB3 OBSCN PDLIM3 PGM1 TNNI3
Column: 12967_2021_2832_MOESM1_ESM.docx-0-DNAJC19
Caption: sequences (adjacent intronic regions essential for splicing) of DCM-related genes, a customised panel of **1**  Additional file 1: Table S1. List of DCM related genes sequenced in this study

Genes (8): ABCC9 FHOD3 LAMA4 LMNA MYPN PKP2 SPEG TPM1
Column: 12967_2021_2832_MOESM1_ESM.docx-0-PSEN2
Caption: sequences (adjacent intronic regions essential for splicing) of DCM-related genes, a customised panel of **1**  Additional file 1: Table S1. List of DCM related genes sequenced in this study

Genes (9): DSP FLT1 GATA5 MYBPC3 MYH6 PRDM16 TGFB3 TMPO TNNT2
Column: 12967_2021_2832_MOESM1_ESM.docx-0-SDHA
Caption: sequences (adjacent intronic regions essential for splicing) of DCM-related genes, a customised panel of **1**  Additional file 1: Table S1. List of DCM related genes sequenced in this study

Genes (8): GATA4 GATA6 NEBL PSEN1 RAF1 SCN5A SGCD SYNM
Column: 12967_2021_2832_MOESM1_ESM.docx-0-ALMS1
Caption: sequences (adjacent intronic regions essential for splicing) of DCM-related genes, a customised panel of **1**  Additional file 1: Table S1. List of DCM related genes sequenced in this study

Genes (8): DES DMD FKTN GATAD1 ILK NKX2-5 TTN TXNRD2
Column: 12967_2021_2832_MOESM1_ESM.docx-0-CMD1K
Caption: sequences (adjacent intronic regions essential for splicing) of DCM-related genes, a customised panel of **1**  Additional file 1: Table S1. List of DCM related genes sequenced in this study

Genes (9): ANKRD1 CASQ2 CHRM2 FLNC ISL1 PDPK1 PLN TNNC1 VCL
Column: 12967_2021_2832_MOESM1_ESM.docx-0-DCD1
Caption: sequences (adjacent intronic regions essential for splicing) of DCM-related genes, a customised panel of **1**  Additional file 1: Table S1. List of DCM related genes sequenced in this study

Paper: PMC8091742
